Paper: PMC5777853
Gene lists read by software from the paper's tables and supplementary files (Rummagene). Names were converted to human gene symbols, whatever the organism studied; row order is not kept.

Column: v1.xml-Table_1-Protein
Genes (15): IFT122, CEP120, WDR35, WDR19, IFT52, NDP, IFT172, IFT46, IFT81, CEP135, IFT80, IFT70B, IFT88, TTC21B, SASS6
